Source: Rummagene, which extracts columns of genes from supplementary tables. Genes are given as human symbols even where the study used another organism, and not in the table's order.

Genes (15): CFAP65, CHRDL2, FGFBP1, FGR, FOS, FOSB, IL6R, MAPK4, NKX2-4, PPFIA2, PRG4, PTGES, SCN9A, SDSL, TPO
Column: ab-24-0120-Supplementary-Table-S1.pdf-0-Gene

Paper: PMC11541016
